Source: Rummagene, which extracts columns of genes from supplementary tables. Genes are given as human symbols even where the study used another organism, and not in the table's order.

Genes (13): AR, BSG, COX5A, ELANE, ERMAP, ID1, KY, MCAT, MITF, MMP12, MTR, NDP, UBN1
Column: mmc1.docx-1-State_1
Caption: Supplementary data 1

Genes (9): CD44, COX5A, ELANE, ERMAP, FLT3LG, KY, MMP12, NDP, WHRN
Column: mmc1.docx-2-Source_State
Caption: Supplementary data 1

Paper: PMC8225291
